Paper: PMC13065301
Gene lists read by software from the paper's tables and supplementary files (Rummagene). Names were converted to human gene symbols, whatever the organism studied; row order is not kept.

Column: v1.xml-Table_1-Closest_gene
Genes (5): CLEC16A, HLA-B, HLA-DQA1, HLA-DQB1, HLA-DRB5
